Gene lists read by software from the paper's tables and supplementary files (Rummagene). Names were converted to human gene symbols, whatever the organism studied; row order is not kept.

Genes (5): GAPDH, INSR, SLC2A1, SLC2A2, SLC2A4
Column: 41467_2023_44039_MOESM8_ESM.xlsx-Supplementary_Data_5-Unnamed_1
Caption: points. For each time point, we prepared samples for the assay in duplicate or triplicate2**5**  Supplementary Dataset 5

Paper: PMC10710518
